Source: Rummagene, which extracts columns of genes from supplementary tables. Genes are given as human symbols even where the study used another organism, and not in the table's order.

Genes (2239): KRT84, GMFG, TCF21, ASB5, SASH3, CLCA4, FOXC2, INSM1, UGT1A6, COL28A1, UGT1A3, PTPRC, MS4A4A, JAKMIP3, LGALS7B, PAK3, PLA2G4D, ODC1, LPXN, CAB39L, RTBDN, C1QC, LPL, DKK4, TNNC1, MMP13, KLHDC7A, AQP7, LIN28B, SLCO4C1, FCRL5, EGF, CYP4F8, GNG7, BRINP2, CCDC9B, IRF8, CD37, S1PR4, C7orf57, GREB1L, LRG1, ATP10B, KRT1, DOCK2, CFAP54, SPRR2D, ADGRE1, CD207, ADH1C, KREMEN1, GAGE13, LCN2, PARD3B, DMRTA2, RNASE2, CD40, FCER1A, LDLRAD1, LGALS9C, CRHR1, DKK3, NRCAM, SRPX, TSPAN8, GPR84, TMEM213, CDH18, MUC19, TMEM163, RBP5, CXCL9, OTX1, STAB1, SLC30A3, QRFPR, CAMP, SCN9A, BCHE, DDAH1, FGFBP1, SYN3, XK, RAB3B, ARHGAP9, SECTM1, VIT, KRTAP5-9, PSTPIP1, HGF, IL10, PRSS1, TEKT2, COXFA4L2, AXIN2, ARSL, SPATA6, PTPRZ1, SNCG, MT2A, FMO2, OGDHL, LRRC4B, HLA-DOA, PTGR1, GBP6, SPDEF, KRT85, TOGARAM2, WFDC3, FSCN2, SOBP, PCDHA2, HLA-DQA2, CHST6, ZNF385B, PHGR1, SOX6, SLC16A4, IL10RA, CIDEC, EFCAB12, NEFL, HPDL, ADCY5, BEX1, UBASH3A, KRT3, CYTH4, CALCA, PRDM8, GLI1, LAMA1, FXYD6, KNDC1, SLC27A6, MYL11, FAM25G, HP, HNMT, LCE3D, MUSTN1, SLC39A5, HSPB7, SLC16A14, CASQ2, WNT9A, PCLO, IL34, PCSK2, CYS1, DKK1, AOC3, ARFGEF3, TNNI2, TBX15, LRRIQ1, TMPRSS13, CDH4, MAGEA10, MFAP4, PCDHA9, GRM8, CCDC160, NRAP, ARHGAP26, IL22RA2, ZBTB20, DNAI7, CFAP144, AFF3, S100A3, FLG, CD36, XPNPEP2, LRRC26, PYGM, SPRR1B, LMOD3, GYPC, TFF1, TSPAN11, MESP1, SUSD2, IQCH, CYP2D6, MUC2, GALNT8, DDN, MSX1, LTB, ATP6V1B1, HS6ST2, ERG, MUC6, PAX7, PDE10A, CCN5, CCL18, ACSS3, MUC16, SEMA3D, NUGGC, CFAP20DC, TMEM108, BICDL2, ADCY2, SCGB1A1, LY96, FOLR2, NCF1, HOXD11, FOXL2, CIBAR2, AKAP12, SYT12, PIPOX, DLX6, HBB, KRT6B, RAB42, DPEP1, CHRNB4, OXGR1, PPP1R1A, MSLN, ACKR2, TNFSF8, JAK3, PRELP, MYBPC1, GDNF, GZMB, SLC30A2, WSCD1, TMEM123, PDX1, NEGR1, ANPEP, CHRFAM7A, ARHGEF33, APCDD1, RNLS, RASGRF1, SPRR4, DNAH14, ABCC2, SYN2, SHANK2, SFTA2, FLG2, RORC, SLC38A11, IGLL5, MYO3B, TESC, SLCO2A1, REG4, GLYATL2, VTCN1, FST, XKRX, IGFBP6, QPCT, MYH11, TRHDE, ITGAL, INA, OR2I1, CCL3, KPLCE, CFAP65, CDSN, ACTC1, FBN3, GPR65, BLACAT1, PRSS23, PARVG, ZBP1, SPOCK2, SPINK5, SLCO5A1, PLA2G4E, PLEKHB1, CHST1, WASF3, S100B, PLA2G2D, PLA2G12B, GFRA3, CD53, MYBPHL, PHPT1, RHCG, CHST9, GZMK, CNIH3, ITLN1, PGM5, SMIM1, GLI3, ARTN, PCDH18, CLSTN2, ACY3, GALNT4, CHL1, SIGLEC1, SHC2, SERPINB7, CLIC3, PTH1R, SLC6A3, ACAP1, VSNL1, MUCL3, EN2, IRS4, ARMC3, GJB1, TMEM158, TNS4, DNASE1L3, SLC47A1, FGL1, NOX5, TMEM150B, RTN4RL1, VPREB3, SERPINB5, ADAMTS6, GJA3, CELF4, LAT2, GAGE2A, LRRC2, GZMA, EPS8L3, VWA3A, CST7, KREMEN2, GPA33, FZD10, SYNPO2, RNASE7, CXCL1, GPT, ODAD4, GABRP, LHX6, ENTREP2, CADPS, MYPN, GIMAP5, ATP2A3, WFDC12, CD1A, KRT74, ILDR2, ANKLE1, VNN2, CD5, PMCH, HSD17B6, FCRL3, BHMT2, FUT6, CYP26B1, ADAMTSL4, SCARA5, RNASE4, FOXJ1, KPRP, FUT7, GPC3, TRAF1, DCHS2, H2AC17, LCN15, OTOP3, KIZ, SLC47A2, KRT79, RNF43, HAS2, ZNF460, TDRD12, LHFPL7, CD79A, CBLN2, FBXL16, VMO1, MUC13, MGAM2, MZB1, SMIM5, CLDN6, PCDHA1, CIMIP2C, ANKRD29, MTMR7, CYP1A1, SCN1A, MYH2, PCDHA8, TNFRSF13C, ADAM32, NXPH4, RAB26, ZNF682, SIT1, LCN12, CADM3, SULT2B1, VSTM2L, SNAP25, PPARG, FAT2, AADAC, SLC22A31, ARHGAP44, RNF212, PALM3, UGT2B28, NCF4, CSPG4, ONECUT3, HGD, SLC25A18, RTP3, ALDH3A1, SLC35F3, ATP13A4, FERMT1, GHR, CYP4B1, HAVCR1, ENTREP1, ASPRV1, GATA5, SCG2, POU2F3, ORM1, CTTNBP2, GAGE12D, SEPTIN3, THRSP, SERPINA6, BMP4, TINCR, CABCOCO1, RASAL3, ANG, FEZF1, LCE3E, HEPHL1, SELPLG, HSD17B13, MMP12, KRT17, LIN7A, LAG3, KRT16, CDHR5, PENK, DNER, GREM2, PTX3, S100P, PTGIS, CIMAP3, LRP2, TG, SAXO2, AREG, GADD45G, CLEC2L, CDC42EP5, PI16, MYBPH, NCAN, GPIHBP1, CDH23, CAPN13, KIRREL2, STEAP4, ARHGDIG, APCDD1L, SNTN, CORIN, FCER1G, IGSF9B, TNNC2, SFTPD, SPMIP5, PLCB4, PLA2G3, SPEF2, TENM2, FAT3, CTSW, LMO2, C6orf15, KCNN4, CLDN3, RSPH4A, PARM1, ODAM, NUDT10, DNM3, SHC4, AIF1, P2RX1, SPSB4, NCKAP5, ADRA2A, HLA-DRB1, KRT6A, RNF128, P2RY8, KIAA1549L, GIMAP1-GIMAP5, TAS1R3, ALOX12, TRIM72, TNNI3, DACT1, RHOBTB3, GABBR2, SAA2-SAA4, PRTG, KRT78, CXCR6, TUBB2B, RELN, MUC1, PLPPR4, C1QA, PLIN5, PRR9, RBFOX3, PARD6G, GLYATL1, CD19, DNAJC12, MYOT, FAM216B, S100A8, IRX5, LST1, CAPN3, SERHL2, LRRK2, NEK5, CREG2, CACNG1, UGT1A4, FOXG1, KRT27, ST6GAL1, PRR29, ZNF518B, GZMM, KRT24, DEFB103A, ADGRV1, MLC1, SFRP1, MYC, UBD, RSPO4, SCN2A, BATF, EXTL1, KISS1R, MAGEA1, CST6, TMEM125, PDE1C, ENKUR, VEPH1, CALML3, C7, STRIP2, CHRDL1, PAX1, MOGAT2, BMPR1B, FCHO1, LMO3, SPEF1, F2RL2, IL17REL, NDNF, TPH1, PRKCQ, RAI2, TLL1, H2AC14, TM4SF19, DRAXIN, MYH7B, BAMBI, TNFSF11, CHI3L1, TRIM36, ZMAT4, IL1B, MMP23B, TRMT9B, KRT5, BEST3, CCL8, LSP1, DMBX1, COLEC12, SERPIND1, PRR15, ALOX15B, SCTR, CDH12, NKAIN4, CACNA2D2, MAOB, KRT13, DES, SMIM24, PCDH20, IRAG2, GATA3, CES1, IL36R, ERVH48-1, ITGA6, SYNM, PPP1R14C, LRRC17, PCDHA3, CFAP45, GABRB3, PLIN1, LDB3, POMC, PCDHAC2, SLC6A12, MYO1A, IRX4, TMEM40, SAP25, STAC, TGFBI, ADGRB1, CXCL17, SLC35G1, ANKRD45, KIF5C, COL4A6, TFCP2L1, ASPG, AMBP, HSD17B3, PI3, HSD11B2, MAP4K1, PKDCC, PITX2, UCHL1, TCF7, NKD1, S100A7A, C2CD4B, CCDC17, STK32B, PPP1R27, MRGPRF, MN1, IL23A, COL21A1, CYP4F12, CRYBA4, AZGP1, HPSE2, MUC4, BCL11B, DHRS9, CD109, AMOT, ALB, FOXA1, UGT1A5, INSYN1, DMD, CD3D, CRYBB1, FMOD, SLC6A20, PROM1, NCR3LG1, CDH17, TMPRSS11E, ITGA7, CDHR2, GOLGA7B, REM1, LSAMP, NEFH, CD14, KCNA2, BIRC2, ANKRD18B, CIMIP5, ARL14, ADD2, VSIG4, ENPP2, LCK, TAGLN, CR2, SOD3, BNIPL, STXBP6, TLR4, VSIG8, GPAT3, ENPP6, TMEM100, H2AC13, MMRN1, GABRA3, ANKRD34B, SLC12A2, DEFB1, DRC1, MAB21L4, APOC1, LRP4, MYOCOS, RETN, LY6G6D, CRLF1, LYL1, DEPDC7, LAMP5, KIF12, POU5F1B, STC2, IGFBPL1, MYL9, CD274, BCL2L15, ODAPH, CORO1A, FAM3B, LRRN2, SYT8, ISM2, GPX2, KRT23, MRC1, HCST, ADGRG3, KCNA3, FAM89A, ECRG4, PCDHA4, KRTDAP, SCUBE3, SELE, ZC3H12D, FGG, TKTL1, GPC2, AKR1C2, SLC30A10, ACTN2, FABP4, RCAN2, SERPINB13, MUC15, CHIA, SULT1C4, HOXC4, ALPP, LRCOL1, TAFA3, SPNS3, F10, TNFSF18, ADGRD1, TMEM233, CAMK2N2, EDN2, CCL19, ENPP1, LIME1, KLHL4, OGN, CRYM, CD8A, ALOX5, FASLG, P3H2, DNAH6, PDE1B, PIGR, TTLL7, DEFB103B, GSTM1, DNAH9, MEI1, GAL3ST2, SFN, SLURP1, COL2A1, GAGE1, ITGB2, DIRAS2, KLF2, PNMA5, PDZK1IP1, CPA6, CCNA1, OCA2, NHLRC1, EMID1, SLC7A11, CTSE, CLDN8, NUPR1, CDH16, PRSS21, CST1, IQSEC3, HOXC10, MKX, CD79B, RFLNA, FHDC1, BTK, GPR82, KCNK2, SLC12A8, CXCR3, MYZAP, ATRNL1, TSPAN7, FAM81B, PSD, TM4SF5, ZIC2, GABBR1, GRIA2, SNPH, CHST4, KCNE3, SLC22A11, SLC17A7, ENPP3, PCDHA11, MME, ENTPD8, PLN, AOAH, PKP1, FAM177B, SPRR2B, LTK, PDZK1, COLEC11, LGALS9, DISP3, MILR1, DACT3, TMSB15A, NTNG1, PNPLA1, GPR155, GRAMD2A, PDCD1, C2CD4A, CLDN18, TRAF2, ECM1, EOMES, SYNGR3, TCIM, HNF1A, ZIC5, C12orf56, SPRR1A, GRAP2, FCRL2, ACTA1, CAVIN2, CACNA1I, UGT1A1, MAGEA6, DNAH2, HES6, MS4A6A, KLHDC9, ADGRL3, RIBC1, LGI2, KLK14, CALB1, GGT5, CRCT1, CPEB1, MAPK8IP2, TENT5C, LEMD1, PBLD, FOXD1, HAP1, IL21R, HIF3A, MOV10L1, PLEKHG4B, KRT76, IL1RAP, CNR1, KLRD1, WNK4, SPATA17, RGN, A2ML1, SKAP1, NCAM1, ASS1, ODAD1, CHRM3, FOXE1, LOC102724197, HMCN1, IL33, PLCH1, TLR10, SOX8, EYA2, IGFL1, ZMAT1, AQP5, DEFA6, SLC26A4, BPIFC, KLK6, CTSV, HTR3A, BEND5, NKX3-1, ABCC5, ALPL, LRFN5, EPHA7, CLU, RNF157, CHRNA1, AR, IL36G, BCAS1, ADIRF, INHA, PRSS27, ADAMTS18, MCF2L, FCGR1A, CEACAM21, CLIC6, CTNND2, LIMS2, MAPK15, PSCA, TRH, C16orf89, LEFTY1, GALNT16, CXCL11, UGT1A7, KLHDC8A, GP2, LRIG1, C4A, H4C5, SLC44A4, FOXQ1, EPGN, IGF1, IRF4, AKR1B10, ERFE, UGT2B11, ERO1B, DMKN, MSX2, ESPN, NCOR2, LMTK1, NRIP3, CYP2A6, KLK12, CDHR1, DNAJB13, AMTN, REG3A, CYP2B6, SCGB3A1, BARX2, NIBAN3, NEURL3, PCDHB5, CALB2, ABCC12, LARGE2, FDCSP, MFAP3L, SFRP4, SNAI2, GLB1L3, SRL, PCDHA12, GKN2, SIX2, VENTX, RUNDC3A, HLA-DQB2, ADAM33, SPRR5, CD177, PSORS1C1, FAIM2, BAALC, KCNH1, SFTPA1, COL4A4, PDE3A, LGALS7, CPS1, LAMA2, WIF1, EPYC, ATOH8, NPR3, SNAP91, IRX1, LRRC31, SLPI, GCLC, NRG1, HOXB13, GAL, IQGAP2, IVL, TESPA1, KYNU, H1-4, CD8B, CCR10, CYP24A1, FXYD1, TMEM178A, ST8SIA2, ARL9, FSCN1, HUNK, MMP2, SLC5A1, PRSS53, GLT1D1, SEMG1, MEOX2, ACKR1, MYCN, ACP7, IL33R, CEACAM6, CHGB, CPLX2, SGCA, BEST2, EBI3, TRPV6, PRODH, CFAP43, CEACAM5, WSCD2, NXPH3, MYOM1, MDFI, PADI2, MAGEA3, GPD1, GAPT, RPTN, ABO, FAM107A, NPTX2, DHDH, AQP6, KCNG1, LYPD2, SAMD13, ABCC6, BPIFA1, DSG1, FGF3, EGFR, CSF3, NOTUM, CP, ENPP4, LGI4, KEL, RHOH, NKAIN1, PCP4, ZFHX4, PEBP4, SFTPA2, CLEC4G, C9orf152, NKX2-3, VWC2, TLR9, CLDN2, WAS, CYP2S1, CFAP91, CHRNA7, PLEKHD1, ZBTB7C, TSPAN5, SPOCK3, TMEM176B, CATSPERB, PIEZO2, DPT, TCAP, FRMPD1, LY6G6C, WNT11, PLEKHG7, MAN1A1, SPX, PHYHIP, BCL2L10, SPINK7, TNNT1, GCLM, GAGE12G, DPEP2, MNDA, GZMH, RBP1, S100A1, RIPOR3, TP53AIP1, PLA2G4F, SPRR2G, GNG4, TNFRSF19, RSPH1, ABHD12B, SOHLH1, CAPN6, PHYHIPL, NINL, HOXC11, SPIB, RHEX, TFF2, CELF5, POPDC3, C11orf96, OVGP1, CYP2W1, SLAMF1, FCRLA, TMEM178B, CSF2RB, CD27, CITED1, KRTAP3-1, LRTM2, ADH6, MS4A1, STUM, FAM25A, FOXI1, PIK3C2G, LDHD, DNAJC22, ASCL2, SIGLEC9, IGL, CD28, PCDHA5, NOS2, CNN1, HLF, PRKCB, LRRTM2, CTAG1A, FCMR, CLCA2, GRIN2C, CREB3L1, VSIG10L, IGF2, SUSD5, KISS1, SRXN1, CNFN, POC1B-GALNT4, CYP4F3, MEIOB, HNF4A, CD2, MAP2, TUBA3D, ARMH1, GSTA1, CLEC4E, HOXC12, PLAC9, PCDHA10, LYNX1, RCSD1, DLX5, SOX14, AOX1, TCN1, PTPRE, LRRN3, NME5, OBP2B, TMEM238L, DLX4, CEMIP, AKR1B15, NMU, CD7, DLL3, GAGE12C, DPP6, BTNL9, GMDS, BMAL2, MYEOV, ZNF683, AGR3, CR1, VWA2, TEKT1, LDHB, CNGA3, UNC5A, RAET1G, TRIM15, MMP7, HTR7, HLA-DOB, WNT6, SCRG1, FXYD6-FXYD2, XIRP2, ACAN, ADTRP, GGTLC1, EPHA10, CEL, CCDC60, RAET1L, KRT81, KCNJ5, GPNMB, ADGRG2, BRDT, BMP6, CCDC144A, SSTR2, SLC2A4, SPMIP8, AMBN, PCDH19, LAMA3, OSBPL6, ZG16B, RAB7B, FMO5, PRR15L, ITIH4, PRAME, ELOVL4, SHISA6, GRM4, HSD17B2, CYP21A2, CABP4, WFDC2, TAC3, SERPINE2, SIX1, NCCRP1, KCNMB1, AKR1C3, TNFRSF11B, SULT1C2, KRT36, ENDOU, MMP28, SCGB1D4, TTC36, ADH1A, CFP, STEAP1B, LOXL4, LOC102724971, ALX4, NTS, SLC1A5, CYP27C1, SCGB3A2, ATP6V0A4, FSTL4, WFDC5, MMP3, C4BPB, HOXB5, PNLDC1, GATA4, LAT, SMOC2, POU5F1, TYROBP, LGALS2, TMEM150C, TIPE2, HYDIN, NRXN3, ITIH5, PNMA2, NWD1, CRIPTO, ATP1A2, IGF2BP2, CYP2A7, ST6GAL2, TEX15, SIRPG, RASGRP2, GDPD3, AKR1C1, GRIN2B, NCMAP, KCNQ5, BPIFB1, CDH8, H2BC18, EIF5A2, DMRT3, CCDC169-SOHLH2, HOXA1, BBOX1, FAM174B, RAB20, PIP5K1B, FRZB, EDN3, NEXMIF, PCK1, GDPD2, UPK3B, KLK5, SDR9C7, GLDC, PDE4C, BEX2, ITGA1, CFAP126, AKR1C4, MAMDC4, BIRC3, CD3E, ASCL1, LCE2C, ITK, MT4, SPOCK1, AGR2, MIA, TAMALIN, CD209, TLE2, DRC11, H3C12, UGT3A1, P2RY1, MESP2, LYPD5, CXCL6, ADAMTS19, FAM3D, FGF19, EFCAB13, CD70, GRB14, GGTA1, LRRC4C, CST4, PLAAT2, NPC1L1, CCR4, CYTL1, ANGPTL1, GAGE12J, SPINK1, SOWAHA, SFRP5, C8G, OSCAR, F13A1, EREG, ZNRF3, SERPINB2, SLC12A1, PRSS56, SLC4A4, SH2D1A, TJP3, REEP1, PCSK1, CASP14, H4C16, PARP15, MB, CALML5, HSPA12A, TMT1A, ADH1B, BIRC7, CFAP221, LRRC15, CIMIP1, AMDHD1, NEU4, COL26A1, HOXB8, UPK2, GPR37, FGF9, TRPM8, ZNF69, PRSS3, GJB6, PLA2G2F, SPRR3, NOSTRIN, SLC7A8, CLRN3, NOL4L, MT3, CUX2, DSG3, TMT1B, GSTM3, KLK2, THSD1, GPR35, SERPINB10, GAGE12E, CD33, PRTFDC1, SPRR2A, KRT86, XKR4, VILL, PLEKHH2, SLC23A1, EDDM13, SLC4A8, LMOD1, LINGO1, HPN, RNF39, ADGRG5, ESYT3, BMP3, HS6ST3, SBSN, USH1G, SMOC1, MYBPC2, HK3, FN3K, FBXO2, DEFB4A, FA2H, SBSPON, SLN, BCL2L14, PLAC1, IDO1, SPI1, CD163, CYBA, KRT2, ZMYND10, TMEM176A, FUT3, PPP1R16B, SELENBP1, MATN3, HBA1, ELF5, CHST11, CELF3, KLK7, FRAS1, CHGA, NELL2, SCML1, DMBT1, SYT13, GAL3ST1, IGF2BP3, TRIM54, MUC5AC, SEPTIN1, GNLY, SGK2, FCER2, C11orf16, NES, FOXI3, CCBE1, TIFAB, LCE1C, SP5, USP2, ANXA10, LY9, SLC39A2, SH3BGRL2, CLEC10A, SCNN1B, CAPN8, FLRT2, GSDMB, SOX17, SALL1, RASL11A, ADRA2C, CXCL5, USH1C, NPTX1, TBC1D10C, CRMP1, ABCC11, CXCL14, APOBEC3A, CHRDL2, TPPP, SEMA3E, FERMT3, WDFY4, COL22A1, SP6, CSMD3, TCL1A, ARHGAP40, CDHR4, MNX1, GPR156, FAM43B, CCDC80, LGR5, SLC13A2, CCDC170, USP9Y, KHDC1L, GAGE12H, COL17A1, RNF183, SLC12A5, SLC28A2, TMEM63A, CCL13, YAP1, DLGAP1, CGREF1, ADAMTSL3, IL20RB, KIT, OMG, C3, GIPC2, MSI1, SLITRK6, TMPRSS3, SLC17A9, CD8B2, FABP3, CFH, ABCA3, DEFA5, EPS8L1, OTC, FAM25C, ALDH1A1, SYT2, SMC1B, CFI, SLC5A9, EEF1A2, SPINK6, PPP2R2C, POU5F2, FER1L6, CTNNA2, ASRGL1, SFTPB, C2orf72, ITM2C, LIX1, EVI2A, TOX3, SEMA5B, HOXD10, PLPP4, PNMT, EFEMP1, TRIM7, CRIP1, GALNT17, KLRG2, PRSS33, BAAT, PDE6B, FHL1, APOA1, KCNB1, B3GALT5, TMPRSS11F, KLK1, REEP6, ADGRF1, RADX, CCRL2, CALCB, CCDC28B, DIO2, DEFB4B, LGALS9B, FAM47E, CFAP276, TRIM31, PAX9, ZFAND2B, PLA2G1B, PRKG2, ZBTB16, PCDHA6, PGAP3, NTRK2, ITGB8, CCDC40, PAX8, IL6, CMA1, CYSRT1, SCGB2A1, TDRD10, PCDHA7, ELN, MGAT3, FOXN4, CYP19A1, HID1, SPTSSB, PNMA3, AFF2, FAM178B, PTPRH, EDIL3, ALDH1A2, IL12RB2, MYO7B, RNASE6, ISM1, IYD, SACK1A, PIK3AP1, FZD9, LY6G6F-LY6G6D, FGF18, ITIH2, CYP1B1, RYR2, DOCK11, GAGE12F, ACE2, PEG10, UGT1A8, SLC3A1, ROS1, GPR160, ORM2, TFF3, RAB6B, FGF8, C1orf162, NFE2, DYNC1I1, ADH7, C1QB, PKD1L1, ZNF831, ADAMTS8, PRSS12, THSD7A, NKX1-2, SLAMF6, PCOLCE2, LGALS4, NPBWR1, ANKFN1, IRX6, TLX2, ACACB, SP7, PTCH2, EPHX3, ZBED2, CDHR3, PYGL, CECR2, MLIP, ALDOB, LRRN1, NGB, PTHLH, CYP4F11, HPGDS, DRC12, MDGA1, RASL11B, VSIG2, WNT16, BCL2A1, GGTLC2, SST, NKAIN2, PCP4L1, ELAPOR1, HAL, LAPTM5, DSP, PLIN4, TCP11, PTPRCAP, GAS2L2, TUBA3E, GSDMA, ERLN, KLK13, ADAM23, PLAT, FGB, PROX1, KLHL41, SLC26A9, GMPR, NOXO1, RNF222, CCDC78, CIDEA, CTCFL, SERPINA5, SCN8A, DOK2, ONECUT2, RAMP3, COL23A1, KRT6C, DBH, PTGDS, SOX2, TSPAN1, KIF19, CYP3A5, VNN1, ZCCHC12, LAIR1, CFAP46, ADIPOQ, NCKAP1L, SNAI3, JPH1, CLDN9, LBP, SDK2, PLP1, KLHL6, NHERF2, FGF13, STAC2, MUCL1, C16orf54, SCGB2A2, CCL17, FGFBP2, RNF182, IGSF21, CILP, FABP1, ALOX15, CFAP74, METRN, LAMC2, ATP13A5, PCYT1B, DLX1, PLEK, FREM2, KLK8, SHE, CD69, CCDC190, C4BPA, KIAA0319, AJAP1, CHRNA3, B4GALNT1, FGF20, PON1, CAPS, SP140, AOC1, OLFM4, MUC3A, LY6D, CAPN5, MRLN, C11orf87, SLC26A2, ASTN1, KRT31, UNC93A, NRXN2, CD52, SPOCD1, RAP1GAP, TCHH, ADAMTSL2, EVPLL, FOXL1, SMIM31, MAP7D2, TTN, PLA2G4A, ITGAM, CST2, APOE, SAA1, RET, SOHLH2, S100A2, HEPACAM2, SPINK8, CEACAM7, ARHGEF4, SLC6A15, LILRB5, DEGS2, EXOC3L4, SLC34A2, SOX11, TMIGD3, CYP27A1, PADI1, LRRC3B, RNF186, OSGIN1, TF, DKK2, SCN3A, B3GALT2, TNNT3, ANKS4B, MS4A8, SYCE2, ABI3BP, LRRTM1, MRAP2, SPTBN4, GLRA3, PVRIG, BCL2, CD180, IP6K3, CACNA1E, NR2F1, LYVE1, HOXD13, HSPB6, KLK10, SYTL5, TAC1, SHISA2, OLR1, ARHGAP6, TFPI2, DDC, TMEM132E, MYO15B, FOLR1, APOD, KLK4, LRP1B, IL1A, CRISPLD1, TNXB, COL14A1, ACSL6, TNFRSF13B, GLIS3, HMGCS2, SNX20, ABCA12, ALOX12B, RASD1, RGL3, SEC14L5, CAV1, SYCP2, DRP2, SLC16A1, CTSG, HOXC6, GGT1, INS-IGF2, UPK1B, MARCO, LRRC55, DLX3, GPSM3, ABCA4, CLDN17, VGF, FMO3, IGSF11, GPR171, CHRNA9, SLC8A2, CSTA, TWIST2, RIC3, PCDHAC1, POPDC2, NKD2, PDE9A, DCD, IGF2BP1, HKDC1, KRT83, SERPINA3, GPBAR1, H2AC20, HAS3, UMODL1, PTGFR, FCN1, UGT1A9, PCDHA13, COL4A3, GAS2, YBX2, FGF4, LHFPL4, ESRRG, KCNMB4, CBR3, KLRB1, ASB2, KCNQ1, WDR74, MICU3, PPP1R14D, MMP10, PRKAA2, GPR83, PNOC, CRABP1, RPS6KA6, SLC16A11, COL9A3, SPATA6L, CRACR2B, NR3C2, FAM153A, RUNX2, SOX15, SLC19A3, JPH2, MYEF2, CRISP3, HORMAD1, SPMIP6, CD4, PLA2G10, CBR1, CRYBG1, CCSER1, MAK, FABP7, DOK5, MLPH, SMIM22, IVNS1ABP, COLGALT2, ERN2, TRIM9, KRT10, CACNA1H, CHODL, GAD1, S100A7, FCRL1, CDH6, FSIP2, ASCL5, PSORS1C2, CMKLR1, CCL14, RSPO3, C4B, GAGE2E, PLA2G2A, CCL26, GIMAP1, UGT1A10, NKPD1, CALY, DPY19L2, ZAP70, PIP, WNT7B, LCE3A, SERPINI1, GNA14, ICAM4, SLC24A5, GLI2, GRIN2A, ORMDL3, ACSL5, CDX2, TGM1, MGAT5B, ANO5, PANX2, CD300C, IRX3, DMRT2, PADI3, CDH2, VIL1, PPP1R1B, PLAAT4, COX7A1, CHI3L2, ERP27, SPATA18, SCNN1D, CD22, SIX3, HBA2, GSTM2, CES3, LTF, S100A12, BMP5, CLDN11, EFHC2, LILRB4, HLA-DRB5, HPR, SCIMP, GABRQ, C13orf46, FBP1, BLK, RAB38, POU3F1, KCNH3, DDIT4L, PRSS36, MAGEB2, EDAR, GATA6, VAV1, SERPINA4, JAKMIP2, SNCAIP, S100A9, SCN5A, CFD, XCR1, RAB37, ITLN2, TIMP4, KLK11, SLC6A2, SPRR2F, ETV1, BATF2, SEZ6L, CFAP90, LHX1, CLDN5, CD164L2, H2AC8, PYHIN1, XG, FLNC, KRT14, LY86, IFITM10, PHACTR3, VTN, GAGE10, RNASE1, GLYCTK, RGMA, PTPRT, PON3, NEURL1, ERICH5, NAP1L2, HHLA2, KL, GABRB2, DSC3, HVCN1, CD6, FPR1, BPIFB2, GJA1, LYPD3, KLHDC7B, SCGB1D1, IRX2, MAP1B, POU6F2, ACHE, NUDT11, FBN2, CCL15, SLC13A5, SPRR2E, SHISAL2A, PTPRN, COCH, RARRES2, VXN, TM4SF4, SSTR1, IL2RG, DUSP9, CRTAC1, PGLYRP3, MYRF, SORBS1, LRATD1, TXNRD1, NBEA, HAPLN1, ABCB4, RUBCNL, CAMK2B, OBP2A, SELP, ANO1, PLEKHS1, KRT73, CPXM2, CTAG2, DNAH7, MAGEA11, ACTA2, IGFN1, PHLDA1, CA6, UPK1A, ACTL8, SERPINA1, ERVMER34-1, PDE6G, KCNK15, MUC5B, F5, SCNN1G, MLXIPL, REG1A, CCL5, NKG7, MOXD1, LTC4S, CHIT1, CPXM1, ENTPD2, CD48, CACNA1S, SDK1, TFAP2B, ME1, IKZF1, NEFM, PDIA2, ACTG2, KRT7, JAML, ATP7B, RPS6KL1, HOXB6, TMC5, VCAM1, GCK, WNT10A, CYP4F22, DLK2, DPP10, NDP, B3GAT1, EPHB6, SCN7A, SYT1
Column: MOL2-16-1451-s009.xlsx-Supplementary_Table_4-Unnamed_1

Paper: PMC8978518 (part 2 of 2)
